Source: Rummagene, which extracts columns of genes from supplementary tables. Genes are given as human symbols even where the study used another organism, and not in the table's order.

Genes (8): ATAD2 BUB1 EDN2 HK1 KLK2 NUP210 TMPRSS2 UBE2C
Column: can-24-0591_supplementary_information_suppsd.pdf-1-Unnamed_0

Paper: PMC11733533
